Paper: PMC11448450
Source: Rummagene, which extracts columns of genes from supplementary tables. Genes are given as human symbols even where the study used another organism, and not in the table's order.

Column: 12967_2024_5706_MOESM5_ESM.xlsx-Supplementary_Table_1-Supplementary_Table_1_Differential_expression_genes_of_T_cell_subpopulations_DCIS_and_IDC
Genes (215): GADD45B, XCL2, GPR183, ISG20, S100A7, SELL, FGFBP2, LGALS1, SH2D1A, GBP5, TRAT1, BTG2, TSC22D3, EMP3, S100A9, APOC1, KRT19, TXK, S100A11, TYROBP, ZFP36L2, GAPDH, IL2RA, IL7R, IFITM2, NKG7, ZFP36, CCL4, BIRC3, KLRD1, H4C3, JUN, GZMK, FTH1, TNFSF10, SERPINB9, CD3E, HBA2, S100A10, TNFRSF4, CSTB, ZEB2, NAMPT, DDIT4, IFI27, IFITM3, MX2, NUCB2, RORA, CD53, SOX4, IL32, SAMSN1, AREG, ALOX5AP, MARCKS, NUPR1, EGR2, ITM2A, STAT1, HMGB2, MAF, HLA-DQB1, CCL4L2, IER2, TFF3, IFIT1, TMEM116, CD3D, CITED2, IKZF3, CORO1A, MAGEH1, MX1, SRGAP3, IDH3A, STK17B, CXCL13, LGALS3, NFKBIA, HSPB1, LTA, CD48, CST3, CTSC, PTPRC, IFI44L, CD2, FKBP5, TOX2, SEC11C, RAC2, TNFAIP3, GNLY, AIF1, SLC39A6, EPSTI1, NCOR2, HLA-DRA, DUSP6, RGCC, FOS, NPW, CYB5D2, SRGN, GZMB, XCL1, LIMD2, CRTAM, PRF1, TXNIP, HBA1, H2AC25, HERPUD1, CD74, TIGIT, DUSP4, S100A4, TUBA1B, MIEN1, ID2, SLC25A37, BATF, NCR3, MGP, IL2, TFF1, SLA, DUSP2, SAT1, FABP5, LTC4S, CLIC3, BTG1, RSAD2, ISG15, REL, RNF213, HLA-DPA1, PRDM1, STMN1, FTL, SOCS1, H4C8, ANXA1, IFIT2, NMB, PLCG2, PIP, COX6C, CTSD, RPS23, ANKRD30A, RPS3, SAMD9L, PPP1R1B, LAT, GPR171, MAL, ZFP36L1, CD69, CD40LG, OASL, SPOCK2, TCF7, PMAIP1, AZGP1, LST1, MUCL1, HLA-DQA1, IFI6, CLU, MT2A, HLA-DRB1, JUNB, FYB1, VMP1, TNFRSF18, MAPK13, FOSB, SOCS3, ID3, CD52, GBP1, HOPX, KLRB1, CXCR4, SCGB2A2, RGS16, TNFRSF25, CCL5, CTSL, LYAR, SAMD9, APOBEC3G, SERPINE2, RESF1, CCL20, RGS1, SCGB1D2, MDK, MT1E, CCR7, PDCD1, HAVCR2, GNB5, LTB, TSC22D1, KSR1, GADD45A, TNFRSF1B, IFIT3, CRIP1, CD79A, GIMAP7

Column: 12967_2024_5706_MOESM6_ESM.xlsx-Supplementary_Table_2-Supplementary_Table_2_The_genes_with_the_strongest_correlation_with_DCIS_and_IDC_subtypes_in_WGCNA_results
Genes (24): FGFBP2, KIR2DL3, MATK, PRF1, GOLGA8M, MYBL1, PRSS57, CES1, DHDH, NKG7, FCER1G, KLRF1, GNLY, PLEK, TYROBP, COL6A2, GZMH, SPON2, PTGDS, CST7, FCGR3A, CX3CR1, KLRD1, S1PR5
